Paper: PMC9271859
Source: Rummagene, which extracts columns of genes from supplementary tables. Genes are given as human symbols even where the study used another organism, and not in the table's order.

Column: Table_1.xlsx-Table_S2-Table_S2_The_forward_and_reverse_primers_for_qRT-PCR; Table_1.xlsx-Table_S2-Unnamed_1
Caption: information were retained. For the detailed baseline data of all patients, please refer to **Table S1**  Click here for additional data file
Genes (7): ALOX12, SPIN4, ISL1, UHRF1, GAPDH, KIF14, ASPM
